Gene lists read by software from the paper's tables and supplementary files (Rummagene). Names were converted to human gene symbols, whatever the organism studied; row order is not kept.

Genes (1886): AASS, ABCB1, ABCC9, ABCG5, ABHD12, ABHD17C, ABLIM1, ABO, ACAN, ACKR1, ACKR3, ACMSD, ACP5, ACR, ACSS3, ACTA2, ACTG2, ACTN1, ACTN4, ACVRL1, ADA2, ADAM15, ADAM19, ADAM28, ADAMDEC1, ADAMTS1, ADAMTS2, ADAMTS4, ADAMTS5, ADAMTS6, ADAMTS7, ADAMTS9, ADAMTSL3, ADAP2, ADARB1, ADCY1, ADCY3, ADGRA2, ADGRE2, ADGRF5, ADGRG1, ADGRL1, ADGRL2, ADGRL3, ADGRL4, ADM5, ADORA3, ADRA2C, AEBP1, AFAP1, AFAP1L1, AFAP1L2, AFDN, AGAP1, AGMO, AGR2, AIF1, AJAP1, AJUBA, AK1, AKAP12, AKR1B1, AKR1C1, AKR1C2, ALDH18A1, ALMS1, ALOX15B, ALOX5, ALPI, ALPK2, ALS2CL, ALYREF, AMIGO2, AMMECR1L, AMOTL1, AMOTL2, ANGPT1, ANGPT2, ANGPT4, ANGPTL2, ANK2, ANKRD13B, ANKRD22, ANKRD35, ANKRD50, ANKRD65, ANKS1B, ANLN, ANO1, ANO2, ANO3, ANTXR1, ANXA3, ANXA6, AOAH, AOC3, AOX1, APBB1IP, APBB2, APLN, APLNR, APOC1, APOC2, APOD, APOE, APOL1, APOLD1, APP, AQP1, ARAP3, ARFGEF3, ARHGAP11A, ARHGAP23, ARHGAP28, ARHGAP29, ARHGAP32, ARHGAP44, ARHGAP45, ARHGAP6, ARHGEF15, ARHGEF17, ARL11, ARL5A, ARRB2, ARVCF, ASAH1, ASAP1, ASAP2, ASCL2, ASF1B, ASPM, ATP10A, ATP1A2, ATP1B2, ATP2B4, ATP6V1B2, ATP7B, ATP8A2, ATP8B1, ATP8B2, AURKB, AUTS2, AVEN, AVPR1A, AVPR2, B3GLCT, B4GALT2, B4GALT6, BAALC, BACE2, BAHCC1, BAIAP2L1, BASP1, BBOX1, BCAM, BCAR1, BCKDHA, BCL2A1, BCL6B, BCL9L, BCR, BDKRB2, BEX1, BEX2, BEX4, BGN, BHLHE41, BIRC5, BLVRB, BMAL2, BMERB1, BMP1, BMP2, BMP4, BMP6, BMPR2, BMX, BRCA1, BRMS1L, BTBD3, BTK, BZW2, C11orf86, C11orf96, C14orf132, C19orf38, C1QA, C1QB, C1QC, C1QTNF1, C1QTNF2, C1QTNF4, C1S, C1orf115, C1orf162, C1orf198, C2, C20orf204, C2CD4B, C3, C3AR1, C3orf70, C5AR1, C6, C7, C8orf88, C9orf40, C9orf72, CA8, CACHD1, CACNA1A, CACNA1C, CACNA1H, CACNG8, CADPS2, CALD1, CALHM6, CALM1, CALU, CAMK1G, CAMK2N1, CAP2, CAPG, CAPN11, CAPN2, CAPN3, CARD10, CASKIN2, CASP1, CASQ2, CASZ1, CAVIN1, CAVIN2, CBX2, CCDC150, CCDC170, CCDC184, CCDC3, CCDC74A, CCDC74B, CCDC8, CCDC80, CCDC85A, CCDC85B, CCDC85C, CCL15, CCL3, CCL3L3, CCL4, CCL4L2, CCM2L, CCN2, CCNA2, CCNB1, CCNB2, CCNE2, CCR1, CCR10, CCRL2, CD14, CD163, CD200, CD209, CD22, CD24, CD248, CD300A, CD300C, CD300LF, CD302, CD33, CD34, CD37, CD4, CD68, CD72, CD74, CD83, CD84, CD86, CD8A, CD8B, CD93, CDC20, CDC42BPB, CDC42EP1, CDC42EP5, CDCA3, CDCA5, CDCA7, CDCA8, CDH11, CDH13, CDH24, CDH5, CDK1, CDK2AP1, CDKL5, CDKN3, CDR2L, CDT1, CDYL, CEACAM19, CEBPA, CEBPB, CELF2, CELF4, CENPA, CENPF, CENPH, CENPK, CENPM, CENPN, CEP112, CEP170B, CEP55, CFB, CFD, CFH, CH25H, CHAC1, CHCHD6, CHD3, CHD4, CHN1, CHN2, CHODL, CHPT1, CHRD, CHRM3, CHST2, CHST3, CHST7, CHTF18, CIAO2A, CKAP4, CLDN1, CLDN11, CLDN16, CLDN5, CLEC12A, CLEC14A, CLEC3B, CLEC4A, CLEC4E, CLEC7A, CLECL1, CLIC5, CLIP3, CLMN, CLMP, CLSPN, CMTM2, CMTM7, CMYA5, CNFN, CNN1, CNN3, CNOT12, CNPY3, CNTN4, CNTNAP3B, COL12A1, COL14A1, COL15A1, COL18A1, COL1A1, COL1A2, COL21A1, COL3A1, COL4A1, COL4A2, COL4A5, COL5A1, COL5A2, COL5A3, COL6A1, COL6A2, COL6A3, COL8A1, COLEC11, CORO2B, COX4I2, COX7A1, COXFA4L3, CPE, CPNE2, CPNE5, CPT1C, CPVL, CRACDL, CRAMP1, CREB3L1, CREBL2, CREG1, CRIP2, CRISPLD1, CRISPLD2, CRTAC1, CRYBB1, CSF1R, CSF2RA, CSF3, CSF3R, CSNK1E, CSPG4, CSRP1, CST3, CSTA, CTDSPL, CTH, CTNNAL1, CTSB, CTSC, CTSD, CTSH, CTSK, CTSL, CTSS, CTSZ, CX3CL1, CXCL1, CXCL12, CXCL13, CXCL16, CXCL3, CXCL5, CXCL6, CXCL8, CXXC4, CYBA, CYBB, CYGB, CYP1B1, CYP26B1, CYP46A1, CYP4A11, CYP4A22, CYP4X1, CYP7B1, CYRIB, CYYR1, DAAM2, DAB2, DAB2IP, DACH1, DACT3, DAG1, DAPK1, DAPK2, DBN1, DCBLD2, DCHS1, DCLK2, DCN, DDR2, DENND2A, DGKE, DGKH, DHCR24, DHRS9, DIPK1B, DIPK2B, DKK1, DKK3, DLC1, DLEU7, DLG4, DLL1, DLX5, DMD, DMPK, DMWD, DNAH5, DNAJB13, DNAJC5B, DNASE1L3, DNASE2, DNASE2B, DNM3, DOC2B, DOCK1, DOCK2, DOCK6, DOCK9, DOK6, DPEP1, DPEP2, DPY19L1, DPYSL3, DRAM2, DRC11, DSCC1, DSE, DTD2, DTX4, DUSP4, DUSP7, DVL1, DYNC1LI2, DYSF, E2F1, E2F5, EBF1, EBF2, EBI3, ECE1, ECM2, ECRG4, ECSCR, EDNRA, EEF1G, EFCAB14, EFCC1, EFEMP1, EFNA5, EFNB2, EFR3B, EGFLAM, EHD2, EHD3, EHD4, EIF4G1, EIF5AL1, ELAVL3, ELFN1, ELK3, ELOVL4, EMCN, EMILIN1, EMP1, EMX1, EMX2, ENAH, ENC1, ENDOD1, ENDOU, ENG, EOGT, EOMES, EPAS1, EPB41L1, EPHA2, EPHA4, EPHB1, EPHB4, EPN2, EPS8L1, ERC1, ERG, ERMP1, ERP27, ESAM, ETS1, ETV1, EVA1B, EVI2A, EVI2B, EXOC3L2, EXT1, EXTL3, EYA2, F13A1, F2R, F2RL3, F5, FABP3, FABP4, FABP7, FAM107A, FAM110B, FAM110D, FAM13C, FAM162B, FAM167B, FAM171A1, FAM171B, FAM177B, FAM241A, FAM3B, FAM43A, FAM89A, FANCI, FASLG, FASN, FAT4, FBLIM1, FBLN1, FBLN2, FBLN5, FBN1, FBXL7, FBXO31, FCER1G, FCGBP, FCGR1A, FCGR2A, FCGR2B, FCGR3A, FCGRT, FEN1, FERMT2, FEZ1, FFAR4, FGA, FGB, FGD1, FGD2, FGD5, FGF1, FGF13, FGF14, FGF2, FGFR1, FGG, FGL2, FGR, FHL5, FIGN, FILIP1, FITM2, FJX1, FKBP10, FKBP1B, FLNA, FLNB, FLRT2, FLT4, FMO3, FMOD, FN1, FOLR2, FOXC1, FOXC2, FOXF1, FOXM1, FOXS1, FPR1, FPR3, FRMD1, FRMD6, FRY, FRZB, FSCN1, FSTL1, FTH1, FTL, FUCA1, FUOM, FXYD6, FYB1, FZD4, FZD8, G0S2, GAA, GABRD, GABRE, GADD45G, GAL3ST4, GALNT10, GALNT15, GALNT16, GAPT, GAS1, GASK1B, GATA2, GATA6, GATAD2B, GATD3, GBGT1, GDPD5, GFOD1, GFRA1, GGH, GINS2, GIPC3, GJA1, GJA4, GJA5, GJC1, GJC2, GLA, GLI3, GLIPR1, GLT8D2, GLUL, GM2A, GNA11, GNA14, GNAI1, GNG11, GPC1, GPC6, GPIHBP1, GPM6A, GPNMB, GPR137B, GPR143, GPR146, GPR15LG, GPR176, GPR183, GPR20, GPR3, GPR34, GPR4, GPR82, GPR84, GPR85, GPRC5A, GPSM1, GPSM3, GPX1, GPX2, GPX4, GRAP, GRB10, GRIK3, GRIN2A, GRK5, GRN, GRPEL2, GSE1, GSTA2, GSTM5, GTPBP2, GTSE1, GTSF1, GUCY1A1, GUCY1A2, GUCY1B1, H1-4, H2BC12, H2BC9, H4C3, HACE1, HAGHL, HAPLN2, HAPLN3, HAS3, HAVCR2, HBA1, HBA2, HBB, HCAR3, HCFC1, HCK, HCLS1, HDAC1, HDAC7, HECW2, HEG1, HELLS, HEPH, HERPUD1, HEY1, HEY2, HEYL, HIC1, HIF3A, HIGD1B, HIP1, HLA-DMA, HLA-DMB, HLA-DOA, HLA-DPA1, HLA-DPB1, HLA-DQA1, HLA-DQA2, HLA-DQB1, HLA-DQB2, HLA-DRA, HLA-DRB1, HLA-DRB5, HMHB1, HMMR, HMOX1, HNMT, HNRNPD, HNRNPL, HOXA7, HOXB3, HOXC4, HOXD1, HOXD10, HOXD11, HOXD3, HOXD9, HPGDS, HPSE, HRC, HS3ST2, HS6ST1, HSD17B14, HSPA12A, HSPA12B, HSPA1B, HSPA6, HSPB6, HSPG2, HTR1F, HTRA1, HTRA3, HYAL2, ICAM5, ID1, IER3, IFFO2, IFI30, IFITM10, IGF1, IGF2, IGF2BP2, IGFBP1, IGFBP2, IGFBP4, IGFBP7, IGSF21, IGSF6, IL10, IL10RA, IL13RA2, IL18, IL1A, IL1B, IL1RN, IL20RB, IL23A, IL2RA, IL33, IL33R, IL3RA, INHBB, INMT, INPP4B, INPP5A, IPO4, IRAG1, IRF6, IRF8, IRS1, ISLR, ISYNA1, ITGA1, ITGA10, ITGA11, ITGA2, ITGA3, ITGA5, ITGA6, ITGA7, ITGA8, ITGAM, ITGAX, ITGB1, ITGB2, ITGBL1, JAG1, JAG2, JAM2, JAM3, JAML, JCAD, JCHAIN, JPH2, JUP, KALRN, KANK2, KANK3, KAT7, KATNAL1, KAZN, KBTBD2, KCNA5, KCNB1, KCNC4, KCNE1, KCNE4, KCNJ13, KCNJ5, KCNJ8, KCNMA1, KCNMB3, KCNN3, KCTD12, KCTD15, KCTD16, KHK, KIAA0040, KIAA1549, KIAA1614, KIAA1671, KIF13A, KIF17, KIF26A, KIFC1, KIFC3, KIRREL1, KIT, KITLG, KLF8, KLHDC10, KLHL23, KLHL29, KLHL42, KLHL6, KLRC2, KRT19, KRT20, KRT23, KRT27, KYNU, LAIR1, LAMA4, LAMA5, LAMB1, LAMC1, LAMC3, LAPTM4B, LAPTM5, LARGE1, LARS2, LAT2, LAYN, LBP, LCA5, LCAT, LCLAT1, LDB2, LDB3, LDHC, LDLR, LDLRAD3, LEAP2, LEF1, LEMD1, LEPR, LGALS4, LGMN, LHFPL6, LHX6, LILRA2, LILRA4, LILRA5, LILRB1, LILRB2, LILRB3, LILRB4, LILRB5, LIMS2, LIN9, LINGO1, LIPA, LITAF, LLGL1, LMBR1, LMCD1, LMNB1, LMNB2, LMO2, LMOD1, LOX, LOXL1, LOXL2, LPAR5, LPP, LRCH2, LRFN3, LRFN4, LRIG1, LRP5, LRP6, LRRC10B, LRRC17, LRRC19, LRRC25, LRRC32, LRRC8A, LSM11, LST1, LTBP1, LTBP2, LTC4S, LTF, LUM, LXN, LY6H, LY86, LY96, LYN, LYPLAL1, LYVE1, LYZ, LZTS1, MACROD2, MAD2L1, MAFA, MAFB, MAGED1, MAGI1, MAGI3, MALL, MAMLD1, MAN1A2, MANSC1, MAP1A, MAP1B, MAP3K10, MAP3K8, MAP4, MAP4K4, MAPK11, MAPK12, MAPKBP1, MARCKSL1, MARK1, MATN2, MCAM, MCCC1, MCF2L, MCM2, MCM3, MCM4, MCM6, MCM7, MCM8, MCOLN1, MDFI, MDGA1, ME1, MECOM, MEDAG, MEIS2, MEIS3, MERTK, MEX3D, MFAP2, MFGE8, MFSD1, MFSD2A, MFSD6, MGAT1, MGAT3, MGP, MIB1, MICAL2, MICALL2, MID1, MID2, MINDY4, MKI67, MMP1, MMP11, MMP15, MMP16, MMP2, MMP23B, MMP28, MMP7, MMP9, MMRN1, MMRN2, MN1, MND1, MNDA, MOCS1, MOSMO, MPDZ, MPEG1, MPRIP, MPZL2, MRC1, MRO, MS4A14, MS4A4A, MS4A6A, MS4A7, MSLN, MSN, MSR1, MSRB3, MSX1, MT1F, MT1G, MTA2, MTCL2, MTFR2, MTSS2, MTUS1, MUC1, MVK, MXRA5, MXRA7, MYADM, MYBL2, MYCT1, MYEOV, MYH10, MYH11, MYH9, MYL9, MYLK, MYO10, MYO1B, MYO1D, MYO5C, MYORG, MYOZ1, MYRIP, N4BP3, NACC2, NAV1, NAV2, NAV3, NBPF20, NCAPG2, NCDN, NCF1, NCF2, NCF4, NCKAP1L, NCOA4, NDC80, NDFIP2, NDRG4, NDST1, NECTIN1, NEDD4, NEDD9, NES, NEURL1B, NEXN, NFAM1, NFASC, NFATC4, NFIB, NFKBIA, NFKBID, NGF, NGFR, NHSL3, NIBAN2, NID1, NID2, NINJ1, NLGN2, NLGN4Y, NLRP3, NMUR1, NOL4L, NOS3, NOTCH1, NOTCH3, NOTCH4, NOVA1, NOVA2, NPB, NPC2, NPDC1, NPHS1, NPL, NPNT, NPR1, NPTXR, NPY1R, NQO1, NR2F1, NR2F2, NR3C2, NR4A2, NR4A3, NRARP, NREP, NRGN, NRIP2, NRM, NRN1, NRXN3, NT5DC2, NT5E, NTF3, NTN4, NTRK3, NUAK1, NUCKS1, NUDT16, NUMBL, NUP214, NUPR1, NUSAP1, NXN, NXPH3, NYNRIN, OGFRL1, OIP5, OLFM1, OLFM2, OLFML2A, OLFML3, OLR1, OR51E1, OSBPL5, OSCAR, OSM, OTOA, OTULINL, P2RX7, P2RY13, P3H3, P3H4, P4HA3, PABPC4, PABPN1, PADI2, PAH, PALLD, PALM, PALM2AKAP2, PALMD, PAM, PAMR1, PAPPA, PAQR4, PARD3B, PARD6G, PARM1, PARPBP, PARVA, PARVG, PASK, PAX2, PBX1, PCBD1, PCBP4, PCDH1, PCDH12, PCDH17, PCDH9, PCDHB10, PCDHB14, PCGF2, PCK1, PCLAF, PCOLCE, PCSK5, PDCD1, PDE10A, PDE1A, PDE1C, PDE2A, PDE3A, PDE4DIP, PDE5A, PDE7B, PDGFA, PDGFRA, PDGFRB, PDGFRL, PDLIM1, PDLIM3, PDLIM7, PDPN, PDZD4, PEAR1, PECAM1, PEG3, PF4V1, PFAS, PGF, PHACTR1, PHACTR2, PHC1, PI3, PIAS3, PIEZO2, PIK3C2B, PIK3R3, PILRA, PINK1, PIR, PITX1, PITX2, PJA1, PKD2L1, PKDCC, PKIA, PKMYT1, PKN3, PKP4, PLA2G2C, PLA2G7, PLAC9, PLAT, PLAU, PLAUR, PLBD1, PLCB1, PLCB4, PLCG1, PLCXD2, PLCXD3, PLD3, PLD4, PLEK, PLEKHG1, PLEKHH3, PLK1, PLN, PLOD2, PLS3, PLSCR4, PLTP, PLXDC2, PLXNA2, PLXNB1, PLXNC1, PMEPA1, POC1A, PODXL, POGLUT3, POLE, POLR1F, POPDC2, POPDC3, POSTN, POU2F2, POU6F1, PPFIBP2, PPIC, PPIF, PPM1F, PPM1H, PPP1R12B, PPP1R13B, PPP1R14A, PPP1R14B, PPP1R16B, PPP4R1, PPT1, PRAF2, PRAP1, PRC1, PRDM11, PRELP, PREX2, PRICKLE1, PRICKLE2, PRKCG, PRKD1, PRKG1, PRMT9, PRND, PRNP, PROSER2, PROX1, PRR13, PRR16, PRRC2B, PRRG1, PRRG3, PRRT2, PRRX1, PRRX2, PRSS23, PRTG, PSAP, PSAT1, PSORS1C1, PSRC1, PSTPIP2, PTAFR, PTGDS, PTGER4, PTGFRN, PTGIS, PTGS1, PTGS2, PTH1R, PTK2, PTK7, PTN, PTP4A3, PTPN14, PTPN21, PTPRB, PTPRG, PTPRM, PTTG1, PXDN, PYCARD, PYCR1, RAB15, RAB17, RAB20, RAB23, RAB39B, RAD54B, RAI1, RAI14, RALGAPA2, RAMP2, RAMP3, RANBP17, RAPGEF3, RAPGEF5, RARB, RARRES1, RASAL2, RASD2, RASGEF1B, RASGRF2, RASIP1, RASL10B, RASL12, RASSF4, RAVER2, RBFOX2, RBM47, RBMS3, RBP5, RBPMS2, REL, REM1, REN, RENBP, REP15, RERGL, RFLNB, RFTN2, RGS1, RGS10, RGS17, RGS18, RGS2, RGS3, RGS5, RGS7BP, RGS9, RHBDF1, RHOG, RHOJ, RMI2, RNASE1, RNASE6, RNASET2, RND3, RNF13, RNF130, RNF144A, RNF152, RNF157, RNF180, RNLS, ROBO1, ROBO4, RPGR, RPL7, RPS26, RPS6KA2, RRM2, RRP36, RSPO3, RTL8B, RTN4RL2, RUNX1T1, RUVBL1, S100A1, S100A14, S100A16, S100A8, S100B, S1PR1, S1PR3, SAA1, SAA2, SACK1D, SAMD14, SAMSN1, SASH1, SAT1, SCARA3, SCARF2, SCD5, SCG2, SCGB1D2, SCHIP1, SCIMP, SCN4B, SDC2, SDS, SDSL, SECTM1, SELE, SELENON, SELENOP, SELP, SEMA3C, SEMA3D, SEMA3F, SEMA3G, SEMA4B, SEMA4C, SEMA5A, SEMA6A, SEMA6C, SEMA6D, SERP2, SERPINE1, SERPINE2, SERPINF1, SETBP1, SFRP1, SGCA, SGCE, SGIP1, SGK1, SGK2, SGO2, SGSM1, SH3BGRL2, SH3BP4, SH3GL1, SH3PXD2A, SH3RF3, SHANK3, SHC1, SHE, SHISA2, SHISA3, SHROOM2, SHROOM3, SHROOM4, SIGLEC1, SIGLEC10, SIGLEC14, SIGLEC7, SIGLEC8, SIGLEC9, SIK2, SIRAL2, SLA, SLA2, SLAIN1, SLAMF8, SLC11A1, SLC12A2, SLC13A1, SLC13A3, SLC15A3, SLC16A14, SLC16A2, SLC16A7, SLC17A2, SLC17A3, SLC17A4, SLC18B1, SLC1A3, SLC22A11, SLC22A6, SLC25A25, SLC2A10, SLC2A14, SLC2A3, SLC31A2, SLC35F1, SLC37A2, SLC40A1, SLC43A2, SLC45A1, SLC5A12, SLC5A8, SLC6A1, SLC6A13, SLC6A16, SLC7A1, SLC7A2, SLC7A7, SLC7A8, SLCO2A1, SLCO2B1, SLIT3, SLPI, SMAD1, SMARCC1, SMC4, SMCO4, SMIM22, SMOC2, SMOX, SMTN, SNAI1, SNAI2, SNCA, SNCG, SNED1, SNORC, SNRK, SNTB2, SNX10, SNX25, SOBP, SOCS2, SOD2, SOD3, SORBS1, SORBS2, SORL1, SOX11, SOX13, SOX17, SOX18, SOX5, SOX7, SOX8, SPARC, SPC24, SPC25, SPI1, SPINK1, SPRY1, SPRY2, SPRY4, SPTAN1, SPTBN1, SPX, SRGAP1, SRPX, SRRM3, SRRM4, SSBP3, SST, SSTR2, ST14, ST3GAL4, ST6GALNAC3, ST8SIA1, STAC3, STARD9, STK33, STK35, STMN1, STOX2, STS, STX11, STXBP2, SUCNR1, SULF1, SVIL, SYBU, SYDE1, SYK, SYNGAP1, SYNJ2, SYNPO, SYNPO2, SYT15, TACSTD2, TAGAP, TAGLN, TAL1, TANC1, TASL, TBX2, TBX3, TBXA2R, TBXAS1, TCAF1, TCEAL7, TCF15, TCF21, TCF3, TCF4, TCF7L1, TCFL5, TCHH, TCIM, TEAD1, TEAD2, TECPR2, TEK, TERF2, TET1, TFAP2A, TFEC, TFF3, TFPI, TFPI2, TGFB1I1, TGFB3, TGIF1, TGM2, THAP2, THBD, THBS2, THEMIS2, THSD1, THSD7A, THY1, TIE1, TIMELESS, TIMP3, TIMP4, TINAGL1, TIPE1, TIPE2, TJP1, TK1, TLE1, TLE2, TLL1, TLR2, TLR4, TLR5, TLR7, TM4SF1, TM4SF18, TM4SF4, TM6SF1, TMED6, TMEM100, TMEM121, TMEM125, TMEM130, TMEM176B, TMEM181, TMEM184B, TMEM233, TMEM247, TMEM255A, TMEM255B, TMEM44, TMEM47, TMEM52B, TMEM82, TMEM86A, TMIGD3, TMOD2, TMSB15A, TMTC1, TNC, TNF, TNFAIP1, TNFRSF10D, TNFRSF11B, TNFRSF4, TNFRSF9, TNFSF13B, TNRC6C, TNS2, TNS3, TNXB, TOP2A, TOX, TP53, TP53I11, TPD52L1, TPM2, TPM4, TPPP3, TPSB2, TPX2, TRAM2, TREM2, TRIB2, TRIM14, TRIM28, TRIM3, TRIOBP, TRIP13, TRNP1, TROAP, TRPC6, TRPM2, TSHZ2, TSHZ3, TSKU, TSPAN13, TSPAN15, TSPAN18, TSPAN2, TSPAN5, TSPAN6, TSPAN7, TSPAN8, TSPAN9, TTC28, TTC39A, TTC9, TUBA4B, TUBB6, TUSC3, TVP23A, TXNDC5, TYMP, TYROBP, UACA, UBE2C, UBE2M, UBE2QL1, UBE2T, UBTD1, UCHL1, UCK2, UCP2, UGT1A9, UGT2B7, UHRF1, UNC13B, UNC5A, UNC5B, UNC93B1, UPK1B, USP13, USP31, USP53, VAMP8, VANGL1, VASN, VAX2, VCAN, VCL, VEGFC, VIL1, VIM, VKORC1L1, VLDLR, VMO1, VSIG2, VSIG4, VSIR, VWA1, VWF, WASF3, WDR76, WFDC1, WFS1, WIZ, WNK3, WNT4, WNT6, WSCD1, WT1, WTIP, WWC3, WWTR1, XCL2, YAP1, YES1, ZBTB46, ZBTB8A, ZCCHC24, ZCCHC3, ZDHHC8, ZEB1, ZFHX4, ZFPM2, ZFTA, ZMYND15, ZNF135, ZNF154, ZNF208, ZNF280C, ZNF331, ZNF354C, ZNF366, ZNF367, ZNF385D, ZNF398, ZNF423, ZNF433, ZNF507, ZNF521, ZNF579, ZNF583, ZNF597, ZNF614, ZNF667, ZNF699, ZNF704, ZNF771, ZNF827, ZNF853, ZNRF1, ZNRF3, ZSCAN31, ZWINT
Column: Table1.xlsx-Table_S2-Table_S2_The_differentially_expressed_genes_DEGs_between_high-_and_low-lactylation_score_groups_in_the_single-cell_transcriptome

Paper: PMC13489848
